Paper: PMC5329159
Source: Rummagene, which extracts columns of genes from supplementary tables. Genes are given as human symbols even where the study used another organism, and not in the table's order.

Column: CAS-108-170-s007.xlsx-Suppl_Table_4-Unnamed_6
Caption: the tumor (Fig. 2). Detailed information about these 207 mutations is shown in Table **S4**  Table S4. Result of amplicon‐seq  Click here for additional data file
Genes (195): PLEKHA4, TUFT1, KIAA1217, IFT122, ADGRG5, ASXL1, FAM111B, MRAS, ABHD8, IRS2, PHLPP1, ARK2C, PIKFYVE, PNPLA6, POSTN, GON4L, ZNF646, SIPA1L3, TRAPPC9, PTPN21, GOLGA3, ARHGEF12, PDE12, FRAS1, PTAFR, HADHB, RASSF8, VEGFC, SULF2, RBM12B, TBC1D22A, TPP1, NOTCH3, TMEM81, MEN1, CMKLR1, KRT8, AGRN, FBXW9, RSBN1, VAV1, NFAT5, FILIP1, ARHGAP5, MALT1, ZNF429, BRCA1, HMCN1, PDS5B, TEK, NBEAL1, FPGT, PRR14L, F8, PLEKHN1, GTPBP1, PLCG1, CILP, PABPC1, ZNF652, PTPN13, ZC3H3, EGFR, PHF20L1, ADPGK, CCN4, NBEAL2, GALNT5, CHN1, PPP1R18, ASPM, KRAS, MAP10, INTS12, NBPF3, HDAC9, MIB2, CYP20A1, LAMA1, CDC14B, RASGRF1, HELZ2, TAF3, RFTN2, TECR, RPL10, POFUT3, AFG3L2, KIF4B, SLC39A10, LTBP1, VPS36, PLCG2, CES1, SPEN, PIK3CD, MUC5B, PIGO, TACSTD2, EIF4G3, GPC6, SLFN11, NCOA7, NDOR1, SRGAP1, RANBP6, SPTLC2, FKBP9, SLC7A1, CCDC50, CUL5, ZC2HC1C, AMOTL1, TMED4, ARF5, CPS1, MYH11, DROSHA, DDX3Y, NUP210, MAP4, NOPCHAP1, HPS3, TEC, SLC67A2, DVL3, SYNRG, SUCO, CHD6, RCOR3, CEP85L, CLEC17A, AHCYL1, DUOX1, QSER1, IGSF3, PLXND1, NF1, BCLAF1, CORO1B, SLC18A2, PTPRJ, RIOK3, RNF213, ANKRD28, SFSWAP, TBC1D16, ANK3, RPS6KA4, DERL3, CEACAM5, CEP350, NSD1, LSAMP, CTSL, PDHX, CCNK, CCDC102B, DLD, EXOC6B, CCDC6, LIMA1, ATP13A4, YIPF4, IFT172, CHI3L2, MARCHF1, N4BP2, CCNY, CDR2L, CASC3, DAAM2, PIK3CA, TP53, CDKN2A, FUBP1, TNXB, EDIL3, UVSSA, SCIN, UTP20, ACADM, SLC25A37, AURKA, FNIP2, APPBP2, TTC17, MAP3K9, GSTM5, TRIO, KEAP1, ZFC3H1, NAB1, HEATR1, SACS

Column: CAS-108-170-s006.xlsx-Suppl_Table_3-Unnamed_6
Caption: was 361. Detailed information on all detected somatic missense mutations is shown in Table **S3**  Table S3. List of all somatic missense mutations  Click here for additional data file
Genes (337): IL17REL, PSG6, IFIT1B, SPTLC2, CEP85L, RYR2, CCN4, PIKFYVE, KCNH7, ANKFN1, MIB2, C10orf71, KRT8, OR11A1, NUP210, PTPRJ, PLCG1, PAGE4, RSBN1, IRX1, SUCO, OR8H2, NPFFR2, TRPC3, CHI3L2, DDX3Y, MYH11, RPS6KA6, LRP1B, TLE6, POFUT3, EPHA10, HADHB, MYOM2, NOTCH3, OR1S1, ALPK2, CES1, PLEKHN1, GOLGA3, FBXW9, HDAC9, PCDHA1, RBM12B, NALCN, CCDC50, SCIN, HRNR, RASGRF1, MALT1, GCNA, PPP1R18, CCDC102B, GREB1, CCDC6, LAMA1, NAB1, BRCA1, GPC6, MUC16, LOXHD1, SFSWAP, DNAI7, TTC17, ZNF519, ABHD8, ZNF546, PHF20L1, NLRP9, ZFC3H1, MUC12, YIPF4, MGAT4C, SLCO1A2, PLEKHA4, FPGT, ZNF214, MARCHF1, MYH8, FIGN, RIOK3, GON4L, TEK, RPS6KA4, IFT122, PDS5B, GTPBP1, HEATR1, NPY5R, DCX, MTNR1B, CLEC17A, CNNM1, LIMA1, NEUROD6, ERBB4, MDH1B, INTS12, AMOTL1, MAP4, LSAMP, BCLAF1, FBXL13, SULF2, GALNT5, IL1RAPL2, NLRP12, SIPA1L3, NRAP, OR4M1, SLC7A1, GRIN2A, TNXB, DROSHA, FSIP2, CTSL, SACS, TP53, NDOR1, SI, TG, KLHL1, FNIP2, SCGB1D1, TRAPPC9, TAF3, OR4C13, TAAR6, ACADM, HGD, TMC1, FRAS1, BFSP2, FAM111B, ZNF429, PABPC1, USH2A, SLC5A5, HELZ2, DNAH5, CCDC87, FILIP1, ACTRT1, CORO1B, PIK3CA, VAV1, NFAT5, ADPGK, DLD, OBSCN, DERL3, LTBP1, ANKRD28, CATSPERT, KIF6, AMER3, PHLPP1, EXOC6B, RNF213, APPBP2, PTPN21, PIK3CD, MUC6, IGFN1, PDE4C, ADGRL3, CEP350, DPY19L2, ZNF536, CDR2L, LRP2, IRS2, ADAM2, SPEN, FRG2C, MRAS, TTN, PDILT, NOPCHAP1, ACAN, CDKN2A, SYNRG, NCOA7, CMKLR1, CDH9, NEXMIF, CCNK, IFT172, PLCG2, LHCGR, MYO15A, PKN3, RFTN2, NBEAL2, LRRC14B, TEC, VPS36, CACNA1E, BRIP1, PNPLA6, NLRP13, ZNF646, MAP3K9, TAS2R46, SRGAP1, TPP1, SCN11A, ART1, SLC25A37, TRIO, ATP13A4, ATP4B, CCNY, RCOR3, OR8G5, GSTM5, PDE12, ROPN1, PDC, TECR, NF1, VSX1, WFDC3, ZNF652, IGSF3, HSPA1L, NBPF3, KALRN, CUL5, NLRP3, TBC1D16, CPS1, TBC1D22A, TMED4, ARMC2, CHD6, RASSF8, CDC14B, SLC67A2, F8, CEACAM5, TACSTD2, RANBP6, ATP4A, TLL1, LRTM2, ZC2HC1C, KIAA1217, HEPHL1, BPIFB6, EGFR, CILP, AGRN, ROPN1B, HMCN1, CASC3, ABCA9, KEAP1, AURKA, KRT34, SLFN11, OR5B17, RAB3C, DAAM2, CYP20A1, POSTN, CYP2D6, CBY3, PLXND1, FKBP9, C8A, CHN1, N4BP2, NSD1, PRKCG, FAM81B, KIF4B, MUC5B, ANK1, PRR14L, TYRP1, ARHGEF12, SLC39A10, TUFT1, DUOX1, NBEAL1, PTAFR, GNGT1, VEGFC, ARK2C, OR52J3, ANK3, AFG3L2, LRRC30, ADGRG5, DVL3, GPR45, PIGO, TMEM81, SCN2B, SPATA31C2, CFAP46, FUBP1, GABRA1, SUPT20HL2, ADGRV1, EDIL3, RPL10, ASXL1, PDHX, ZFHX4, DCAF8L1, AHCYL1, KNL1, AMDHD1, MEN1, EFHB, HPS3, UVSSA, SLC18A2, EIF4G3, QSER1, H3C7, PCDHGA1, GJA9, UTP20, UROC1, MAP10, ARF5, ASPM, GRIA2, SEPTIN14, ZC3H3, PTPN13, KRAS, XIRP2, ARHGAP5
